Paper: PMC10350150
Source: Rummagene, which extracts columns of genes from supplementary tables. Genes are given as human symbols even where the study used another organism, and not in the table's order.

Column: media-1.pdf-0-Protein
Caption: variant, 28/30 contain pathogenic variants with higher median network scores compared to benign variants (**Fig. S1**)
Genes (33): ABCA4, ABCC6, AHI1, AIPL1, ARL6, CDH23, CHM, CNGA1, CNNM4, COL2A1, CTNNA1, GRK1, GUCA1A, HRAS, IMPDH1, INPP5E, JAG1, KIF11, KLHL7, MERTK, NMNAT1, OAT, OFD1, PRPF8, PTEN, RLBP1, RP2, RPGR, RPGRIP1, RS1, SNRNP200, TUB, TULP1

Column: media-1.pdf-1-CNGB1
Caption: variant, 28/30 contain pathogenic variants with higher median network scores compared to benign variants (**Fig. S1**)
Genes (20): BRCA1, CNGB3, ERCC6, GNAT1, IDH3B, MAPK1, MYO7A, PCDH15, PDE6A, PDE6B, PRPF3, PRPF31, PRPH2, RBP3, RHO, RPE65, TIMP3, USH1C, USH1G, WHRN
